Gene lists read by software from the paper's tables and supplementary files (Rummagene). Names were converted to human gene symbols, whatever the organism studied; row order is not kept.

Genes (1018): AACS, ABCA7, ABCA8, ABCB7, ABCC3, ABCG2, ABHD6, ABLIM1, ABRAXAS2, ACAN, ACAP2, ACP2, ACP6, ACRV1, ACSM5, ACTN1, ACTN4, ACTR5, ADAM10, ADAM15, ADAM21, ADAM22, ADCK2, ADCY2, ADD2, ADGRV1, ADIRF, ADM, ADPRS, ADRA2C, AFAP1, AGBL2, AGMAT, AGPS, AGT, AHI1, AHNAK2, AIFM2, AIPL1, AK9, AKAP17A, AKT3, ALDH8A1, ALG12, ALG8, ALK, ANAPC10, ANGPT1, ANGPT2, ANGPTL1, ANGPTL2, ANKH, ANKLE2, ANKRD11, ANKRD12, ANKRD26, ANKRD29, ANKRD52, ANKS3, AP3B1, AP3S2, APC, APEX2, APIP, APLP2, ARAP1, ARF1, ARFGEF1, ARHGAP44, ARHGEF1, ARHGEF28, ARID2, ARID4B, ARIH2, ARL6IP4, ARMCX4, ASB1, ASB13, ASCC1, ATF1, ATF7IP, ATF7IP2, ATG4D, ATL1, ATL3, ATP10A, ATP13A3, ATP1A4, ATP2C1, ATP6AP2, ATP6V0D1, ATP6V1D, ATP6V1G2, ATP6V1H, ATP7B, ATPAF1, ATR, ATXN2, AVL9, AXIN1, AZI2, B3GALT6, B3GNT4, B3GNT8, BAHD1, BBS4, BCAN, BCAR3, BCKDK, BCL7A, BCL9L, BEST1, BLOC1S3, BLTP2, BMP2, BPIFA1, BRWD1, BSCL2, BTBD9, BTF3L4, BTG1, C19orf53, C1QTNF1, C22orf39, C6orf62, C8orf58, C8orf76, C9orf78, CA4, CAAP1, CADM3, CALD1, CALHM6, CALM1, CALML4, CAMK2B, CAMK2N1, CAMSAP1, CAPN5, CAPN7, CAPS, CAPS2, CAPZA2, CASD1, CASK, CATSPERT, CAVIN1, CC2D2A, CCDC163, CCDC186, CCDC22, CCDC81, CCDC9B, CCNJ, CCR1, CCT6A, CCZ1, CD24, CD44, CD55, CDC23, CDC42, CDK5R1, CDK6, CDKN1C, CDR2, CDV3, CENPN, CEP295, CEP68, CERS6, CERT1, CFAP47, CFAP54, CFAP97, CFD, CFDP1, CHD2, CHD6, CHD9, CHMP1B, CHPT1, CLASP2, CLC, CLCN3, CLCN5, CLEC2B, CNOT7, COA1, COA3, COL10A1, COL11A1, COL25A1, COMMD2, COQ10B, COQ6, CORO2A, COX15, COX7B, CPNE3, CREM, CRISPLD2, CRLS1, CROT, CRTAP, CRYM, CSGALNACT2, CSNK2A1, CSNK2A2, CSRP1, CSTF2, CTDNEP1, CTDSPL2, CTNNBL1, CTSB, CTTNBP2NL, CTXN3, CUEDC2, CYBC1, CYFIP2, DAB2, DAGLA, DAPK2, DAZAP1, DBF4B, DCAF1, DCAF10, DCAF8, DCPH1, DCUN1D2, DCUN1D4, DDHD1, DDX19A, DENND11, DEPTOR, DERL1, DES, DESI2, DGKG, DGKH, DHODH, DHX36, DIAPH2, DIO2, DMWD, DNAH1, DNAJB12, DNAJC11, DNAJC21, DNAJC24, DNAJC28, DOCK6, DOK1, DOK6, DPH5, DPP7, DTD2, DTNA, DUS3L, DUSP7, DYNC2H1, DYRK1A, DYSF, E2F3, E2F6, E2F7, ECD, ECPAS, EFCAB13, EFR3A, EGR1, EHBP1, EHBP1L1, EHMT1, EIF2S3, EIF4E2, EIF5B, ELL, EME1, EMILIN2, EML3, EML4, ENAH, ENPP4, EP400, ERGIC1, ERLIN2, ESS2, ETV2, EVI2B, EXOSC6, EXPH5, EYA3, EZH1, F13A1, F2RL2, FA2H, FAAH2, FADS2, FAHD2A, FAM184A, FAM204A, FAM219A, FAM228A, FAM234B, FAM32A, FAN1, FAP, FAS, FASN, FAT3, FBLIM1, FBXO15, FBXO25, FBXO30, FBXO44, FBXO46, FBXO9, FCHSD2, FEM1B, FEZ1, FGFR1OP2, FGFR3, FHL5, FNBP1, FOSL2, FOXE1, FOXK1, FOXO1, FOXP2, FRA10AC1, FXR2, FYRD1, GAB1, GABARAPL1, GADD45G, GALE, GATC, GATD3, GCNT3, GCSAM, GDAP1L1, GFPT1, GIMAP1, GKAP1, GLB1L, GLCE, GLYCTK, GM2A, GMDS, GNL1, GOLGA1, GOLGA3, GOLGA6A, GOLM2, GOSR2, GPATCH11, GPATCH4, GPC1, GPR108, GPR34, GRAMD1A, GREB1, GRIK2, GSDMD, GSTM1, GTPBP8, GUCA1B, GYG2, H2AJ, HAL, HBS1L, HEG1, HEMK2, HERC4, HEXB, HIKESHI, HIVEP3, HLA-E, HMGA2, HMGCL, HMGCR, HMGCS1, HNRNPA2B1, HNRNPC, HNRNPH1, HNRNPU, HOOK3, HOXC5, HSDL2, HSPA4L, HSPB6, HUNK, HUWE1, IBA57, IFI16, IFNAR1, IFNGR1, IFRD1, IGF1, IKBIP, IKZF1, IKZF5, IL12B, IL22, IL33R, INF2, INO80D, INPP4A, INPP5F, INTS4, IPO13, IQGAP1, IRAK4, IREB2, IRX5, ITGB1, ITPR1, ITSN1, JOSD1, KANSL2, KANSL3, KBTBD6, KCNA2, KCND2, KCNH7, KCNN3, KCTD12, KCTD4, KDELR2, KDM2A, KHDC1, KIAA1958, KIDINS220, KIF13B, KIF16B, KIF1C, KIF3B, KIRREL1, KLF12, KLHDC3, KLHDC4, KLHL12, KLHL17, KLK13, KLRG1, KRABD5, KRTAP1-5, KRTAP19-1, LAMA3, LAYN, LCA5L, LCOR, LCTL, LGR4, LGTN, LHFPL2, LIG4, LIMS2, LIPE, LIX1, LMAN2L, LPAR6, LPCAT2, LPCAT3, LPL, LRBA, LRCH1, LRIF1, LRRC42, LRRC47, LRRFIP1, LRTM1, LSG1, LSM4, LTAP1, LTBP3, LY75, LYNX1, MAN1A2, MAOA, MAP1LC3A, MAP1LC3C, MAP2K1, MAP4K4, MBD3L1, MCCC1, MCM3AP, MCTP2, MDH1, MEAK7, MED1, MED12, MEIS1, METAP1, METTL27, METTL4, MEX3C, MFAP3L, MFAP5, MICAL3, MLLT11, MMD, MMP11, MMP14, MMRN1, MMUT, MNDA, MOB1A, MPDZ, MPP7, MPRIP, MRAS, MROH2B, MRPL42, MRPL52, MRPL57, MSC, MSL3, MSX2, MT1G, MTARC2, MTDH, MTF1, MTG2, MTHFD2, MTM1, MUC20, MUL1, MVD, MYCT1, MYH7B, MYL12A, MYO1H, MYSM1, MZT2A, N4BP1, N4BP2, N4BP2L2, NANS, NAP1L4, NAV2, NCKAP5L, NCKIPSD, NCOA4, NCR2, NDFIP1, NDRG3, NDST1, NDUFA3, NDUFAF7, NECTIN2, NEMF, NFATC1, NFATC3, NFKBIA, NFX1, NFYA, NFYC, NIBAN2, NIPA2, NIPSNAP3A, NKX3-1, NME5, NMNAT1, NMRAL1, NOC2L, NOD1, NOL6, NOP16, NPHP4, NPRL2, NPY2R, NR2C1, NR3C1, NRAS, NRG2, NRIP1, NSL1, NSMAF, NTNG2, NUCB2, NUDT1, NUP62, OARD1, OCA2, OCIAD1, ODF2L, OPRK1, OPRPN, OR2B6, ORMDL1, OSGIN1, OTUD7B, PAFAH1B2, PAGE4, PAK2, PARD6G, PARP11, PAX3, PBLD, PBX1, PCBD1, PCDHGB7, PCSK5, PCSK7, PDCL, PDE4DIP, PDZD8, PECAM1, PEPD, PER3, PFDN1, PFN4, PGD, PGLS, PICALM, PIGX, PIK3R1, PIR, PKD1, PKD2L2, PKIB, PKP3, PKP4, PLCG1, PLCG2, PLCL2, PLCXD1, PLEKHF2, PLOD3, PLXNA1, PMPCB, PNKP, PNMA1, PNPO, POC1B, POFUT3, POLDIP2, POLDIP3, POLG, POMT2, PPARD, PPDPF, PPFIBP1, PPP2R1B, PPP2R5D, PPP2R5E, PPP4R3B, PRCD, PRDM16, PREP, PREX1, PRKAG2, PRMT2IP, PROS1, PSAP, PSG4, PSKH2, PSMC4, PSMC6, PTAR1, PTCH1, PTGES, PTHLH, PTK2, PTK7, PTP4A2, PTPMT1, PTPN14, PTTG2, PUS10, PWWP2A, PWWP2B, PXK, QDPR, QRICH1, R3HCC1L, RAB10, RAB11FIP1, RAB3B, RAB40C, RAB42, RABGGTB, RAD1, RAD23B, RAI1, RAMAC, RAPGEF4, RASAL3, RBBP9, RBFA, RBM19, RBM25, RBM27, RBM45, RBM5, RBMS1, RBMX2, RBP1, RBX1, RCOR1, RDH13, REEP3, REG4, REV1, RGS5, RHBDD3, RHEB, RHOF, RIC8B, RIMKLA, RIPOR2, RIT1, RNF113A, RNF214, RNF216, RNF6, RNFT1, ROBO3, RORA, RPA1, RPL27A, RPL37A, RPL38, RPN2, RPS11, RRAD, RRBP1, RRH, RRP15, RSPO3, RTL6, RXFP2, RYR3, S100A12, SAMD9, SAXO2, SCAMP1, SCYL2, SDCCAG8, SDE2, SDF4, SEC14L1, SEC24A, SEC62, SERP1, SETD1A, SETD7, SETD9, SEZ6L, SGCE, SH3D19, SH3RF1, SHANK2, SHB, SHISA2, SHMT1, SHOC2, SIDT1, SIKE1, SIRT2, SIRT3, SIRT5, SKI, SKIC2, SLC15A4, SLC16A5, SLC1A2, SLC22A24, SLC25A24, SLC25A35, SLC26A2, SLC28A3, SLC2A12, SLC30A6, SLC31A2, SLC35F3, SLC35F6, SLC38A11, SLC44A1, SLC45A3, SLC6A13, SLC7A6, SLMAP, SLX4IP, SMARCA2, SMG7, SNAP29, SNAPIN, SNF8, SNTB2, SNU13, SNX2, SNX33, SOCS1, SOCS4, SORBS1, SOS1, SOX4, SPAG16, SPAG9, SPART, SPATA22, SPATS2L, SPEG, SPESP1, SPICE1, SPIDR, SPON2, SPOUT1, SPSB2, SPTBN1, SPTY2D1, SRF, SRGAP1, SRGAP2, SRP72, SRSF5, SS18, SSC5D, SSNA1, ST13, ST3GAL3, ST3GAL4, ST6GALNAC4, STAT5B, STAU2, STK3, STK38L, STK4, STMN2, STOML1, STRN3, STXBP4, STYK1, SUMO2, SUSD5, SYN2, SYNPO2, SYNRG, TAMALIN, TAPBP, TAS2R50, TBATA, TBC1D16, TBC1D20, TBC1D9B, TBL1X, TCAF1, TCF3, TCIRG1, TCP1, TCP11, TCP11L1, TCTN3, TEFM, TERF1, TERF2, TEX2, TFG, TFIP11, TFPI, TGFBR1, TGFBR2, TGM2, THBS1, THOC2, THOC7, TIMCC, TIMM10B, TIMM22, TIPRL, TLE1, TLN2, TMEFF1, TMEM120B, TMEM144, TMEM18, TMEM212, TMEM219, TMEM242, TMEM67, TMEM74, TMEM80, TMEM87A, TMEM97, TMLHE, TMOD3, TNFAIP2, TNFAIP3, TNFRSF12A, TNFRSF1B, TNFSF10, TNPO1, TNS1, TOR2A, TP53BP1, TP53I11, TPGS2, TPMT, TPP1, TRA2A, TRAPPC2, TRIM14, TRIM35, TRIM66, TRIP11, TRPS1, TSC2, TSLIG3C, TSPAN33, TSPYL5, TTC27, TTC7A, TTI1, TTLL4, TUBA1B, TUBB3, TUBGCP5, UBA6, UBAC2, UBE2J1, UBE2Q2, UBE2U, UBE4B, UBN1, UBN2, UBR5, UBXN1, UBXN2A, UBXN8, UHMK1, USP40, USP7, VAMP3, VASH2, VAT1, VGLL2, VIT, VMA12, VPS13D, VPS18, VPS37A, VPS53, VRK3, VSIG10, VSIR, VWA5A, WASF1, WASF3, WDR11, WDR26, WDR4, WDR41, WDR81, WFDC9, WNK1, WNT3, WSB1, WWC3, XBP1, XIRP1, XPO7, XRCC4, YAF2, YAP1, YEATS2, YWHAE, ZBTB10, ZBTB21, ZBTB26, ZBTB43, ZBTB44, ZBTB47, ZC3H7A, ZC3HAV1L, ZCCHC7, ZDHHC21, ZFAND2A, ZFP42, ZFYVE21, ZMIZ2, ZMYM5, ZMYND8, ZNF22, ZNF234, ZNF250, ZNF285, ZNF333, ZNF394, ZNF430, ZNF436, ZNF44, ZNF445, ZNF446, ZNF468, ZNF474, ZNF503, ZNF506, ZNF507, ZNF510, ZNF519, ZNF578, ZNF587, ZNF616, ZNF660, ZNF662, ZNF706, ZNF709, ZNF721, ZNF740, ZNF780B, ZNF789, ZNF793, ZSCAN18, ZSCAN21, ZSCAN4
Column: 1750-1172-8-55-S3.xls-Sheet1-Unnamed_2
Caption: the FSHD myoblasts comparing to the control samples during cell proliferation (p<0.05) (Additional file **3**)  Additional file 3: Table S3mRNAs differentially expressed in proliferating FSHD myoblasts (p<0.05)  Click here for file

Paper: PMC3637251
